Paper: PMC12481564
Source: Rummagene, which extracts columns of genes from supplementary tables. Genes are given as human symbols even where the study used another organism, and not in the table's order.

Column: np5c00759_si_001.pdf-9-Atom_2
Genes (11): C4A, SUPT20H, POLR3H, CD82, CKLF, NUCLEOLIN, C2, C7, C5, POLR3G, TBL1XR1

Column: np5c00759_si_001.pdf-9-Atom_3
Genes (11): C3, C5, POLR3G, C12orf57, NUCLEOLIN, POLR3F, C4A, MIEN1, SUPT20H, CD82, POLR3H

Column: np5c00759_si_001.pdf-10-C
Genes (10): C5, C12orf57, POLR3H, C3, C4A, C6, POLR3F, NUCLEOLIN, SUPT20H, MIEN1

Column: np5c00759_si_001.pdf-10-B_1
Genes (6): C2, NUCLEOLIN, CKLF, TBL1XR1, C7, C9

Column: np5c00759_si_001.pdf-11-D_1
Genes (11): C2, C7, C9, TBL1XR1, C4A, CKLF, C5, SUPT20H, POLR3G, NUCLEOLIN, PLAC8
